Paper: PMC10344797
Source: Rummagene, which extracts columns of genes from supplementary tables. Genes are given as human symbols even where the study used another organism, and not in the table's order.

Column: mmc1.xlsx-S3-PROTEIN-PROTEIN_INTERACTION; mmc1.xlsx-S3-Unnamed_3; mmc1.xlsx-S3-STRING_FUNCTIONAL_ANNOTATIONS
Caption: Supplemetary files.xlsx
Genes (9): CRP, C3, STAT3, JUN, SAA1, IFNAR1, IL6, TNF, NFKB1

Column: mmc1.xlsx-S4-Query; mmc1.xlsx-S4-Symbol
Caption: Supplemetary files.xlsx
Genes (9): JUN, CRP, TNF, IL6, C3, JAK2, SAA1, NFKB1, STAT3
